Paper: PMC12801793
Source: Rummagene, which extracts columns of genes from supplementary tables. Genes are given as human symbols even where the study used another organism, and not in the table's order.

Column: 13578_2025_Article_1501.nxml-Table_1-Antibodies
Genes (11): COX4I1, KLF2, NANOG, NDUFB8, NDUFC1, POU5F1, SDHA, SDHB, SOD2, TFAM, UQCRFS1

Column: 13578_2025_Article_1501.nxml-Table_2-Target
Genes (24): ATP6V0A4, ATP6V0E1, ATP6V1C1, ATP6V1H, COX11, COX4I1, COX6B2, COX7A2, COX7B2, COX7C, COXFA4, KLF2, NANOG, NDUFB8, NDUFC1, NDUFS6, POU5F1, SDHA, SDHB, SDHC, SOD2, TFAM, UQCR11, UQCRFS1
